Paper: PMC7279674
Gene lists read by software from the paper's tables and supplementary files (Rummagene). Names were converted to human gene symbols, whatever the organism studied; row order is not kept.

Column: jitc-2020-000829.nxml--Antigen
Caption: a seven-color multiplex assay with equivalency. Multiplex assay antibodies and conditions are described in **table 1**  Antibody clones and dilutions used for tissue stainingCD68Ki-67PD-L1FOLR1CD8PanCKCK7Cam5.2
Genes (5): CD274, CD68, CD8A, FOLR1, KRT7
